Paper: PMC7467224
Gene lists read by software from the paper's tables and supplementary files (Rummagene). Names were converted to human gene symbols, whatever the organism studied; row order is not kept.

Column: pone.0237618.s002.xlsx-Sheet1-Unnamed_1
Caption: Differently expressed genes in peak phase of HEV gt1 infection.(XLSX)  Click here for additional data file
Genes (367): A1CF, AACS, ABCD3, ABCD4, ACADL, ACAP2, ACE2, ACMSD, ACSL1, ACSL3, ACTR3B, ADAMTS10, ADAP1, ADD3, ADGRA3, ADM2, ADNP2, ADPGK, AMDHD1, ANKRD24, AP3M1, APBA1, APTX, ARL4D, ARRDC3, ASPA, ATG4A, ATP11C, ATP5MF, ATP6V0E1, B3GALT4, BAHCC1, BATF2, BCAS2, BCS1L, BHMT, BIN1, BNIP2, BPNT1, BSPRY, CA12, CA5A, CAAP1, CABLES1, CARD6, CASP7, CASZ1, CAV2, CCDC170, CCN1, CCNT2, CD209, CD40, CD93, CDC20, CDK8, CDV3, CEP70, CFAP44, CHCHD4, CHST13, CLEC3B, CMPK2, CNDP1, CNN1, COA3, COA8, COMMD3, COMTD1, CORO1A, CPB2, CPNE1, CRYAB, CSAD, CTNNBIP1, CTSD, CTSW, CUL2, CXCL9, CYCS, DAD1, DBR1, DEGS1, DENND4A, DES, DEXI, DMKN, DNAH9, DNMT3L, DOLK, DPYS, DTX3, EBF4, EBNA1BP2, EDNRB, EFNB1, EHHADH, EIF2B3, ENTPD4, EPB41L4B, EPG5, ERAL1, ERG, ERO1A, ERRFI1, ETNPPL, ETV3, ETV7, EXOC1, F5, FAM13C, FAM3C, FAM89B, FAM91A1, FANCE, FAT4, FBXL6, FGL1, FHIP2A, FKRP, FLT4, FMO1, FXYD5, GAL3ST4, GAS6, GCC1, GDA, GEMIN7, GFPT2, GFRA1, GMPS, GNAQ, GPAT3, GPRASP1, GRTP1, GSN, GSTO2, GTPBP8, HACD2, HAL, HAT1, HCFC1, HERC1, HERC4, HINT1, HIVEP1, HMGCR, HMGCS1, HNRNPA3, HSBP1L1, HSPA5, HSPE1, HYOU1, IDO2, IDS, IFI6, IKZF5, IL13RA1, IL1R2, IL36G, ILKAP, INMT, INTS3, INTS5, IRF7, ISG15, ISG20, KCMF1, KDM1B, KIF7, KLF7, KLHL2, KLHL33, KLHL36, KRT15, KRT5, KYNU, LARP4, LCMT1, LDHA, LDLR, LEPROT, LGALSL, LIAS, LMOD1, LPA, LPIN1, LYPLA1, MAP1A, MAPK15, MAPK3, MAPK9, MAX, MED15, MRAS, MRC1, MRPL44, MSANTD3, MT1E, MT1X, MT2A, MVK, MX1, MYH11, MYO7A, NAALADL2, NARF, NCF1, NCMAP, NDE1, NDRG1, NDUFA1, NECAP2, NECTIN3, NEK7, NEMP1, NIM1K, NINL, NOL10, NOTCH2, NPC2, NR1H4, NRM, NRP1, NUDT12, OASL, OAT, OPA3, OSBP, OXSR1, PARK7, PATJ, PCED1B, PCSK7, PDCD6, PDE12, PDK4, PECR, PEX11A, PEX19, PGK1, PHYHIPL, PIKFYVE, PLA2G6, PLCZ1, PLEKHA2, PNMA1, PNMA8A, PODXL2, POLR2G, POMP, POU3F4, PPIF, PPP1R11, PPP3R1, PRKCI, PRRC1, PSD3, PSEN2, PSMD1, PSMD5, PSMG3, PTRHD1, PWP1, RAB1A, RAB2A, RANBP2, RAP2C, RASSF8, RBBP5, RBP5, RCOR1, RELN, REST, RHOD, RNF141, RNF215, RPL37, RPS15A, RPUSD4, SBSN, SC5D, SCMH1, SCN1B, SDHAF2, SEC22B, SEC24A, SEC61A1, SECISBP2L, SERPINA4, SF3B6, SHANK3, SLC12A6, SLC25A38, SLC2A8, SLC6A16, SLC9D1, SMAP2, SMYD5, SNRNP40, SNRNP48, SNX13, SPINT1, SQOR, SRD5A2, SRSF10, SSR1, SSTR2, STAMBP, SUGCT, SUMO1, TAF9, TARBP2, TENT5A, TET3, THOC3, THRSP, TIMM44, TIMMDC1, TMEM135, TMEM143, TMEM204, TMEM59, TMEM80, TMPRSS2, TMSB4X, TNK1, TONSL, TRIM37, TRIQK, TRPC4AP, TTC12, TUBGCP3, TYW2, UAP1, UBAP1, UBE2E2, UBE2Z, UBE4B, UNC93A, URAD, USP31, VCAM1, VEZT, VGLL4, VIRMA, VPS41, VWA3B, WDR7, WDR72, WFDC1, WWC1, XPNPEP1, XYLB, YES1, YIPF4, ZBED3, ZBTB18, ZC2HC1A, ZCRB1, ZDHHC23, ZNF25, ZNF304, ZNF445, ZNF512, ZNF622, ZNF770

Column: pone.0237618.s004.xlsx-early-Unnamed_1
Caption: Differently expressed genes in early phase of HEV gt3 infection.(XLSX)  Click here for additional data file
Genes (278): ACOT6, ACOT7, ACP5, ACTA1, ADAP1, ALAS2, ALG3, AMN, ANKRD24, APBA1, ARAP2, ARHGAP22, ARHGAP26, ARHGEF37, ASPHD1, ATP5F1D, B3GALNT1, B3GALT4, B3GALT6, BAHCC1, BEGAIN, BLOC1S4, BOLA1, BTBD7, CASZ1, CCDC117, CCDC181, CCDC71L, CCM2L, CD24, CD52, CDK5, CEBPB, CFAP44, CFL2, CHCHD10, CHST13, CHST4, CIB1, CLDN3, CLHC1, CMPK2, CMTR2, COMMD8, CORO1A, CRB2, CYP2R1, CYP7A1, CYSTM1, DCLRE1A, DDIT4, DEPTOR, DEXI, DISC1, DNAH1, DNAH9, DNLZ, DOHH, DSEL, DTYMK, DUSP1, DUSP11, DUSP23, EBNA1BP2, ECHDC3, EIF1B, EPHB1, EVI2B, FABP3, FAM13C, FAM47E, FAS, FBXL14, FLG2, FLNC, FLT4, FMNL3, FRAT1, FXYD5, FZD6, GALNT4, GDAP1, GET1, GFAP, GINS4, GJB2, GLRX, GMNN, GPX1, GSTA2, GTPBP8, GUCD1, HBA1, HBA2, HBB, HDAC7, HHIP, HHIPL2, HMGA1, HMGCS1, HOXB2, IFI6, IFITM10, IMP3, IMP4, INAFM2, IRAK3, IRF9, IRX3, ISG15, ISG20, KGD4, KLF10, KMT2D, KRABD3, KRT1, KRT14, L3HYPDH, LAMC2, LAYN, LCN2, LGALSL, LIPT2, LMO3, LYRM2, MAFB, MAGOHB, MAMDC4, MAPK1IP1L, MARS2, MARVELD2, MBOAT7, MCRIP1, MEIS1, METRN, MFAP3L, MFSD2A, MMP11, MMP25, MOSPD2, MPHOSPH6, MT1E, MT1M, MT2A, MTBP, MX1, MYCL, NAGA, NARF, NAV1, NDN, NDOR1, NDUFA1, NDUFA2, NDUFS7, NFATC1, NIPA1, NR0B2, NRTN, NT5DC3, NUDT14, OLFM2, OSBPL3, PAM16, PHPT1, PIGX, PLAAT2, PMS2, PNN, PODXL, POLR3K, POSTN, PPARG, PPFIA4, PPIA, PRKX, PSD4, PSMB10, PSMG2, PTGFR, RABGGTB, RACGAP1, RASGRF2, RASIP1, RETN, RFX1, RGP1, RHBG, RHOB, RHOD, RIMKLB, RNF112, RNF152, ROBO3, RPL29, RPS15A, RPS2, RRP7A, RUFY2, SCN7A, SCX, SDHC, SDHD, SECTM1, SELENOW, SGO2, SH2D3A, SHROOM2, SLC16A14, SLC1A5, SLC35B2, SLC38A2, SLC38A7, SLC39A3, SLC4A4, SLC9A6, SLCO4A1, SLCO4C1, SLX4, SNRPB, SPATA7, SPINT1, SPNS2, SRD5A3, SRI, SSC4D, SSTR2, ST3GAL4, STXBP1, SUCNR1, SYT2, TAF1A, TAX1BP3, TBC1D22B, TCAP, TGFBRAP1, TLCD1, TLE6, TMEM125, TMEM160, TMEM204, TMEM243, TMEM256, TMEM41A, TMT1A, TMUB1, TNNT3, TRAF3IP2, TRIB3, TRIM37, TRIP10, TRPC1, TSPYL2, TTLL2, TUBA1A, TXN, TYW2, UBALD2, UBE2E3, UBE2QL1, USP49, VWA3B, WDR72, WEE1, WNK4, XAF1, ZBED8L, ZDHHC24, ZFP3, ZNF154, ZNF230, ZNF343, ZNF415, ZNF528, ZNF580, ZNF618, ZNF708, ZNF84

Column: pone.0237618.s006.xlsx-Sheet1-Unnamed_1
Caption: Differently expressed genes in decline phase of HEV gt3 infection.(XLSX)  Click here for additional data file
Genes (294): ACTA1, ACVR2B, ADAMTS1, ADCY1, ADGRL4, ADH1A, AEBP2, AJUBA, AMMECR1L, ANGPTL4, AP1S2, APBA1, ARHGAP26, ARRDC3, ATP8B3, B2M, B9D1, BAG2, BIRC3, BMP4, BMPR1A, BNIP1, BOLA3, CALCOCO1, CAMSAP2, CASP1, CAVIN2, CCDC22, CCL19, CCN1, CCND2, CCNQ, CCS, CD3D, CD83, CD9, CDC50A, CDCA2, CDK5, CFAP20, CIB1, CKS2, CNDP1, COL12A1, COPRS, CORO1A, COX7C, CPED1, CRYBG2, CYP2B6, CYP2E1, CYP7A1, CYTH4, DCHS1, DCLRE1A, DEAF1, DENND6B, DEXI, DHX34, DLL4, DMXL1, DNAJB1, DNMT3B, DPY19L4, DSEL, DUSP11, DUSP23, DYNC2I2, ECT2, EDC3, EFNB1, EHD3, EMB, EMCN, ENOPH1, EPB41L2, EZH2, F2R, FADS1, FAM111B, FAM89A, FCMR, FCN3, FGD5, FHL2, FLG2, FLT1, FLT4, FMNL3, FOXM1, FUNDC1, FZD6, FZD8, FZR1, GATM, GCC1, GMNN, GPAT3, GPC3, GPRASP1, GRK2, GUCA2B, GZMB, HAND2, HAO2, HELLS, HMGA1, HMGB3, HSCB, ID2, IDS, IGFBP6, IGLON5, IL36G, IMP4, INAFM2, IQUB, IRX3, ITGA8, ITGB1BP1, KCNJ8, KCNT2, KDM6B, KDR, KIAA1143, KIF11, KIF21B, KLF9, KLHL13, KLHL15, KNTC1, KRABD3, KRT1, KRT14, KRTCAP3, LCN2, LDB1, LDHB, LGALSL, LOXL2, LPIN1, LRRC3, LRRN1, LUM, LYN, LYPLAL1, LYRM2, MAGIX, MANBAL, MAPK3, MCM3, MCM5, MCM6, MEAK7, MICAL2, MICB, MID2, MIGA1, MMRN2, MORN2, MOSPD2, MRPS17, MT1X, MYH1, NEDD1, NLRC5, NPY1R, NRM, NT5DC3, NTAQ1, NUAK2, NUSAP1, OASL, OSBPL3, PAIP2B, PDE2A, PDGFRL, PDP1, PIK3C2G, PITHD1, PLA2G4C, PLAAT2, PLCL2, PLEKHA3, PLEKHA8, PLLP, PMS2, POLK, POLR2L, POP1, PPP1R1A, PPP1R3G, PPP3CB, PTCH1, PTP4A3, PTS, QSOX1, RAB11FIP1, RACGAP1, RASD2, RASL10A, RCCD1, RELN, REPS2, RGS12, RGS16, RILP, RNF112, RP2, RPL38, RRM2, RSAD2, RUBCNL, RUNDC1, RWDD2A, SAMD9L, SASH3, SCML1, SDE2, SELPLG, SERPINA11, SERPINE2, SHBG, SIPA1L2, SLC22A4, SLC35B2, SLC36A1, SLC38A7, SLC49A4, SLC61A1, SLC9A6, SMAD7, SMC4, SMIM11, SOX5, SPDL1, SPEG, SPINT1, SPRY1, SRI, SSC4D, STIM2, SUGCT, TAP1, TAPBPL, TBX19, TCAP, TCEANC, TCHP, TEK, TEPSIN, TGDS, TGFBR3, TIMP3, TLE2, TMEM164, TNFSF12, TNFSF4, TNK2, TOP2A, TRIM37, TRIP10, TSPAN9, TTLL2, TUBA1A, TXNDC15, TYW2, U2AF1L4, UBALD2, UBD, UBE2L6, UHRF1, VANGL1, VAV1, VPS33A, WWC3, YBX3, ZC3H18, ZCRB1, ZFAND1, ZFP3, ZFPM1, ZHX2, ZMIZ1, ZMYM5, ZNF367, ZNF444, ZNF510, ZNHIT2, ZP2, ZSCAN2, ZSWIM7, ZWILCH, ZYG11B

Column: pone.0237618.s003.xlsx-Sheet1-Unnamed_1
Caption: Differently expressed genes in decline phase of HEV gt1 infection.(XLSX)  Click here for additional data file
Genes (1526): A1CF, A2M, A2ML1, AACS, AARS1, AASDHPPT, AASS, ABCA3, ABCA6, ABCB11, ABCB6, ABCB7, ABCD3, ABCE1, ABHD13, ABI3, ABR, ABRAXAS2, ACAA2, ACACB, ACADM, ACADSB, ACAT1, ACE2, ACLY, ACO1, ACOT12, ACSF2, ACSL1, ACSL3, ACSM1, ACTR10, ACTR8, ACVR1, ADA, ADAM10, ADAM12, ADAP1, ADCY1, ADD1, ADGRA3, ADGRF3, ADGRL2, ADH1B, ADH4, ADH5, ADHFE1, ADM2, AFM, AFP, AGGF1, AGMO, AGO2, AGPAT2, AGT, AHCY, AHNAK2, AHSA1, AIDA, AIFM1, AK4, AKIRIN1, AKR1A1, AKR1C1, AKR1D1, ALAD, ALAS1, ALB, ALDH1A1, ALDH1L1, ALDH2, ALDH3A1, ALDH3A2, ALDH7A1, ALDH8A1, ALDH9A1, ALDOB, ALG6, ALKBH2, ALKBH7, ALPL, ALS2, AMACR, AMBP, AMY2B, ANAPC5, ANGEL1, ANGPTL1, ANGPTL3, ANKS4B, ANO1, ANP32A, ANPEP, ANTXR2, ANXA4, ANXA5, ANXA6, ANXA7, AOX1, AP1G1, AP2M1, AP5Z1, APBA1, APCS, APEH, APEX1, APLP2, APMAP, APOA2, APOB, APOC1, APOF, APOH, APOM, APPBP2, AQP8, AQP9, AREL1, ARHGAP1, ARHGAP35, ARHGEF1, ARHGEF11, ARHGEF18, ARHGEF28, ARIH2, ARL13B, ARL14EP, ARL4D, ARL5A, ARL6IP1, ARL6IP6, ARL8B, ARMC2, ARMCX1, ARRDC3, ARSJ, ASPDH, ASS1, ASXL1, ATG13, ATG16L2, ATG2B, ATMIN, ATOX1, ATP11C, ATP1A1, ATP23, ATP2C2, ATP5F1A, ATP5F1B, ATP5F1C, ATP5F1E, ATP5MC3, ATP5PB, ATP5PD, ATP6AP2, ATP6V0A1, ATP6V0D1, ATP6V0D2, ATP6V0E1, ATP6V0E2, ATP6V1B2, ATRN, ATRX, ATXN1L, ATXN2, ATXN3, AUH, AVL9, AVPR1A, AZGP1, AZIN1, B2M, B3GNT7, B4GALT1, B4GALT5, BAAT, BACE2, BAG4, BCAM, BCAP31, BCHE, BCO2, BCS1L, BDH1, BEND7, BHMT, BHMT2, BICDL1, BIK, BIVM, BLTP1, BMS1, BOD1L1, BOP1, BORCS7, BORCS8, BPNT1, BRAT1, BRD1, BRWD1, BSPRY, BTBD7, BTD, BTF3L4, BUB3, BZW2, C1QC, C1R, C1S, C2, C3, C4BPB, C6, C8A, C8B, C8G, C9, CA12, CA2, CA8, CALCOCO1, CALCOCO2, CALM2, CAMK2G, CAMK2N1, CAND1, CANT1, CANX, CAPN5, CAPZA2, CASP7, CASZ1, CBR3, CBR4, CCDC120, CCDC24, CCDC6, CCDC69, CCDC82, CCDC85B, CCDC90B, CCN1, CCNDBP1, CCNG2, CCNT2, CCS, CCT7, CCT8, CD2BP2, CD47, CD52, CD59, CD5L, CD63, CD9, CD99L2, CDC20, CDC50A, CDK3, CDO1, CDV3, CECR2, CEP120, CEP85, CERS2, CERS6, CETN2, CFAP119, CFAP44, CFAP99, CFB, CFH, CFHR2, CFI, CHAC2, CHCHD1, CHCHD7, CHD1, CHD9, CHMP5, CHP1, CHRNB2, CHST4, CIAO2A, CIAO2B, CIB1, CLCN5, CLIC1, CLINT1, CLPB, CLTB, CLYBL, CMBL, CMPK1, CMTM6, CNDP1, CNN1, CNN3, CNOT11, CNOT12, CNOT6L, CNPY2, COLEC10, COMMD3, COMMD9, COMTD1, COPRS, COPZ1, COPZ2, COX6B1, COX6C, COXFA4, CP, CPB2, CPD, CPED1, CPNE1, CPNE3, CPS1, CPVL, CRADD, CRAT, CRCP, CREB1, CREB3L2, CREBZF, CREG1, CRIPT, CRNN, CRP, CRYAB, CRYBG2, CSDE1, CSK, CSNK1A1, CSRP2, CSTA, CTBP1, CTH, CTNNBL1, CTNND1, CTR9, CTSC, CTSD, CTSH, CTSK, CTSL, CTSS, CTSW, CTSZ, CXADR, CXCR2, CYB5A, CYP26A1, CYP27A1, CYP2C9, CYP39A1, CYP3A4, CYP3A43, CYP3A7, CYP4V2, CYP7A1, CYRIB, DAAM2, DAD1, DAGLB, DBI, DCAF5, DCAF8, DCN, DCTD, DCTN5, DCTN6, DCUN1D1, DDAH1, DDHD2, DDX1, DDX18, DDX46, DDX47, DDX5, DDX51, DEAF1, DECR1, DEGS1, DENND4C, DENND5A, DENND6A, DEPDC1B, DES, DESI1, DGAT2, DHCR7, DHFR, DHRS13, DHRS7, DHX57, DHX8, DIABLO, DIAPH1, DIO1, DISC1, DISP2, DLC1, DLST, DNAH9, DNAJB11, DNAJB14, DNAJB9, DNAJC10, DNAJC8, DNASE1L2, DNASE1L3, DNTTIP2, DPAGT1, DPP4, DPT, DPYD, DPYS, DR1, DSC3, DSG1, DST, DTX3, DTX3L, DUSP23, DUSP28, DYNC1I2, DYNC1LI2, DYNC2I2, DYNLT1, DYSF, E4F1, EAPP, EBF4, EBNA1BP2, ECE1, ECH1, ECHS1, EDARADD, EDC4, EEF1AKMT3, EEF1B2, EFR3A, EHHADH, EIF2B3, EIF2S3, EIF3D, EIF3E, EIF4A1, EIF4A2, EIF4A3, EIF4E, EIF4G2, ELAPOR1, ELF1, ELK3, ELOC, ELOVL2, ELP3, EMC2, EMC7, ENGASE, ENPEP, ENPP2, EPB41L2, EPB41L4B, EPC1, EPHX1, EPHX2, EPN3, EPS8L1, ERBB3, ERCC2, ERGIC1, ERGIC3, ERLIN1, ESPL1, ETFA, ETNPPL, ETS1, ETV7, EVPL, EXOSC4, EXOSC9, EXTL3, F11, F2, F9, FAABTP, FABP1, FAF1, FAH, FAM107B, FAM114A2, FAM13A, FAM13C, FAM229B, FANCE, FARP2, FARSA, FASTKD4, FBL, FBP1, FBXL5, FBXL6, FBXL7, FBXO5, FBXW2, FCN2, FCSK, FERMT2, FGB, FGD4, FGFR2, FGFRL1, FGG, FGGY, FGL1, FIGNL2, FIZ1, FKBP2, FMO3, FN1, FNTB, FOXA3, FOXO4, FOXRED1, FUOM, FUT5, FZD6, G3BP1, GABARAP, GADD45A, GAL3ST4, GANAB, GATM, GC, GCAT, GCC1, GCDH, GCLC, GCN1, GDF2, GDI1, GDPGP1, GEMIN7, GFM1, GGA3, GGACT, GGCT, GGCX, GGH, GGT1, GHITM, GHR, GJB1, GKAP1, GLB1, GLCE, GLDC, GLUD1, GLUL, GLYAT, GM2A, GMCL1, GMEB2, GMPPA, GMPS, GNAI1, GNAT2, GNG5, GNS, GOLM2, GOLT1A, GOSR1, GPAM, GPC6, GPR137B, GPR161, GPRASP1, GPS1, GRB14, GREB1L, GRHL2, GRIPAP1, GSR, GSTA1, GSTA2, GSTK1, GTPBP2, GTPBP8, GUCD1, GXYLT1, HAAO, HABP2, HAO1, HDAC1, HDHD3, HELZ, HEMK1, HERC3, HERPUD2, HEXB, HGD, HHIP, HID1, HIGD1A, HINT1, HJV, HLCS, HLF, HMCN2, HMGCR, HMGCS1, HMGCS2, HNF4A, HNMT, HNRNPA0, HNRNPA2B1, HNRNPA3, HNRNPC, HNRNPD, HNRNPH2, HNRNPK, HNRNPL, HNRNPM, HOGA1, HOXB2, HPN, HPRT1, HPS5, HPX, HRG, HSD11B1, HSD11B1L, HSD17B10, HSD17B11, HSD17B13, HSD17B4, HSD17B6, HSDL2, HSPA5, HSPA9, HSPE1, HTATIP2, HYLS1, IARS1, IARS2, IBTK, ICE1, IDH1, IDH2, IDH3B, IDO2, IDS, IER5L, IFI30, IFIT2, IFNGR2, IGBP1, IGF2R, IGFBP3, IGFBP4, IGLON5, IL10RB, IL13RA1, IL1R1, IL1R2, IL36G, IL6R, ILF3, IMP4, INHBA, INO80, INO80B, INPP5B, INPP5J, INPPL1, INSIG2, IP6K1, IP6K2, IQGAP1, IRF2BP1, IRF6, IRF7, ISCA1, ISCU, ITCH, ITGA7, ITGAM, ITGAX, ITGB1, ITIH1, ITIH2, ITIH3, ITIH4, ITLN1, ITPK1, ITPR2, ITPRIPL1, IZUMO4, KARS1, KAT2A, KAT2B, KCTD20, KDELR2, KDF1, KDM2A, KDM7A, KIAA0513, KIF13B, KIF21A, KLF11, KLHDC10, KLHL2, KLHL33, KLHL8, KMO, KMT5B, KNG1, KPNA3, KPNA4, KPNB1, KRT13, KRT15, KRT4, KRT5, LACTB, LAMP2, LAMTOR4, LANCL1, LAP3, LAPTM4A, LARP4B, LBP, LDB2, LDHA, LECT2, LETM2, LETMD1, LIFR, LIME1, LIMS2, LIPC, LIPT2, LLGL1, LMAN1, LMNTD2, LMTK1, LPCAT3, LPGAT1, LRG1, LRIG1, LRP2BP, LRRC58, LRRC75A, LRRC8C, LRRFIP1, LRTOMT, LSG1, LSM3, LSM4, LSM6, LTC4S, LY9, LYPLA1, LYST, LZTR1, MAGED2, MAGIX, MAGT1, MAL, MAMDC4, MAN1A2, MAN1B1, MAOB, MAP1A, MAP2K3, MAP3K6, MAPK8, MAPK9, MARK2, MAT1A, MAT2B, MATCAP2, MATN2, MAX, MBL2, MBNL3, MCCC1, MCL1, MCM7, MCRS1, MED13, MED13L, MEF2A, METRN, METTL1, METTL21A, MFAP4, MFF, MFN1, MFSD12, MGAT1, MGST1, MGST2, MIA2, MICAL1, MID1IP1, MIMS2, MINDY1, MKRN1, MLEC, MLF2, MLPH, MMS19, MMUT, MOCOS, MOCS2, MORC2, MORF4L1, MPP1, MRPL18, MRPL23, MRPL32, MRPL37, MRPL4, MRPL44, MRPL45, MRPL51, MRPL53, MRPS16, MRPS22, MRPS23, MRPS25, MRPS28, MRPS35, MSH3, MSRB2, MTCH1, MTDH, MTHFD1, MTMR4, MTPN, MTR, MTRR, MTTP, MUS81, MYBBP1A, MYCBPAP, MYH11, MYO1B, MYO7A, MYO7B, MYOF, MZF1, MZT2B, NAA50, NADK2, NAGPA, NAIP, NAP1L4, NARF, NBR1, NCF1, NDE1, NDRG2, NDUFA10, NDUFA11, NDUFA12, NDUFA2, NDUFAB1, NDUFB1, NDUFB10, NDUFC2, NDUFS2, NDUFS3, NDUFV1, NDUFV2, NECTIN2, NENF, NFAT5, NFIB, NHLRC3, NHSL1, NID1, NIN, NINL, NIPSNAP1, NIPSNAP3A, NKRF, NME6, NMT2, NOL7, NOP53, NOP58, NOS3, NPC1, NPC2, NPFF, NPM1, NQO2, NRBF2, NREP, NRP1, NSA2, NSMCE3, NTF3, NTMT1, NTN1, NUCKS1, NUDT12, NUDT16, NUDT21, NUP133, NUP62, NUS1, OAF, OASL, OAT, OCIAD1, OCIAD2, OGDHL, OLA1, OMA1, OS9, OSBP, OSER1, OSTC, OTULIN, P4HA2, P4HB, PABPC4, PABPN1, PACC1, PAFAH2, PALMD, PAM16, PANX2, PAPOLA, PAQR4, PARK7, PARP10, PARP9, PAX1, PBX1, PCBD1, PCBP4, PCCB, PCDH12, PCDHA5, PCK2, PCM1, PCMTD1, PCSK7, PDCD6, PDE4D, PDIA4, PDK1, PDPK1, PDXK, PECR, PEG3, PELI2, PERM1, PERP, PET100, PEX19, PFDN5, PFDN6, PFKFB2, PGAM2, PGAP6, PGM1, PGM2, PHAX, PHB1, PHB2, PHETA1, PHGDH, PHKA2, PHPT1, PHYH, PHYHIPL, PID1, PIGH, PIGR, PIGT, PIK3CA, PIPOX, PITPNM1, PJA2, PKIG, PLA1A, PLCD3, PLCG2, PLEKHA3, PLEKHA4, PLEKHA6, PLEKHG3, PLEKHH3, PLG, PLS3, PLSCR4, PNKD, PNKP, PNMA8A, PNN, PNPLA8, PNPO, PODXL2, POLDIP3, POLK, POLR1E, POLR2A, POLR2F, POMP, POMT2, PON1, PON3, POU3F4, POU5F1, PPA1, PPFIBP2, PPHLN1, PPL, PPM1B, PPM1H, PPP1R13B, PPP2R1B, PPP2R2D, PPP2R5C, PPP3CA, PRICKLE3, PRKAG2, PRKRA, PRMT1, PRMT5, PROS1, PRPF3, PRRC1, PRRC2B, PRXL2A, PRXL2C, PSAP, PSMB4, PSMD10, PSME4, PTGES2, PTGR1, PTK2, PTOV1, PTPN11, PTPRJ, PTRHD1, PUM1, PUM2, PWP2, PXDN, PXYLP1, PYGO2, QDPR, QKI, RAB10, RAB11FIP1, RAB12, RAB14, RAB17, RAB1A, RAB1B, RAB21, RAB5B, RAB7A, RABGAP1, RABIF, RAI1, RAI14, RAN, RANBP2, RANBP6, RAP1GDS1, RARRES2, RASD2, RASEF, RBM23, RBM27, RBMXL1, RBPJ, RCBTB1, RCC1L, RCCD1, RCL1, RCN1, RDH16, RDH5, REEP6, REXO2, RFC1, RFTN1, RHBDF1, RIBC1, RIDA, RING1, RIOX2, RNASE4, RND3, RNF128, RNF141, RNF181, RNF185, RNF20, RNF39, RNMT, ROCK2, RPA1, RPL11, RPL22, RPL3, RPL30, RPL32, RPL7, RPL7A, RPL8, RPL9, RPN1, RPP14, RPRD1B, RPS13, RPS14, RPS15A, RPS16, RPS18, RPS20, RPS23, RPS27A, RPS6KA1, RPS6KA2, RPS9, RPTOR, RRAS2, RRP1, RRP9, RSL1D1, RTN4, RUVBL1, RYK, S100A9, S1PR1, SAR1B, SARAF, SAT2, SC5D, SCAF8, SCAMP2, SCD, SCP2, SDC4, SDHA, SDHAF2, SEC11C, SEC14L1, SEC22B, SEC22C, SEC24A, SEC24B, SEC63, SECTM1, SEL1L, SELENBP1, SELENOK, SELENOO, SELENOP, SELENOT, SELENOW, SERBP1, SERINC1, SERPINA1, SERPINA3, SERPINA4, SERPINA5, SERPINA7, SERPINC1, SERPINF2, SERTAD2, SETD2, SETD5, SETD6, SF3B1, SF3B3, SFXN2, SGK2, SGSH, SH3BGRL3, SH3BP4, SH3PXD2A, SHLD2, SHMT1, SHMT2, SHROOM3, SIAE, SIGIRR, SIGLEC1, SIPA1L1, SKIC3, SLAMF8, SLC13A1, SLC17A3, SLC17A5, SLC1A1, SLC22A23, SLC25A20, SLC25A21, SLC25A22, SLC25A30, SLC26A1, SLC27A2, SLC2A1, SLC2A2, SLC2A8, SLC2A9, SLC31A1, SLC33A1, SLC35B1, SLC35B4, SLC38A4, SLC39A14, SLC39A2, SLC40A1, SLC44A1, SLC6A12, SLC6A2, SLC7A2, SLCO1B1, SLCO1B3, SLK, SLMAP, SLPI, SLU7, SMAD2, SMAD9, SMAP2, SMARCA1, SMIM12, SMIM19, SMIM7, SMS, SNAP23, SND1, SNRPB2, SNRPG, SNU13, SNW1, SNX1, SNX2, SOD1, SOD2, SORBS2, SORD, SORL1, SORT1, SP110, SPAG9, SPARC, SPART, SPATC1, SPCS1, SPCS2, SPINK5, SPINT1, SPOP, SPR, SPRR3, SQOR, SRP54, SRSF5, SRSF6, SSBP1, SSR1, SSR4, SSU72, ST3GAL5, ST6GAL1, ST6GALNAC6, ST7L, STARD3, STARD4, STARD5, STARD8, STAT1, STBD1, STK38, STK4, STOM, STOX2, STX7, SUB1, SUCLA2, SUCLG1, SUCLG2, SUDS3, SUGT1, SULF2, SULT2A1, SUMF1, SUOX, SUPT16H, SUPT7L, SUV39H2, SVEP1, SYF2, SYTL1, TAB2, TACC1, TAF1B, TAF7, TANC2, TAP1, TARBP2, TATDN2, TBC1D15, TBC1D17, TBC1D2, TBL1XR1, TCEAL8, TCF12, TCF20, TCF7L1, TECR, TEK, TENM3, TENT4B, TEX264, TFAM, TFDP2, TFE3, TFR2, TGFBR1, TGM2, TGM3, THRAP3, TIMM17A, TIMM21, TIMP3, TIPE2, TIRAP, TLK2, TM6SF2, TM7SF2, TM9SF1, TM9SF2, TMBIM1, TMBIM6, TMCO6, TMED2, TMEM106C, TMEM134, TMEM138, TMEM14B, TMEM191C, TMEM203, TMEM204, TMEM231, TMEM248, TMEM25, TMEM38B, TMEM41B, TMEM59, TMEM63B, TMSB10, TNK1, TNKS2, TOP2B, TPM3, TPM4, TPP2, TPST2, TPT1, TRA2B, TRAK1, TRAPPC11, TRIM28, TRIM31, TRIM38, TRIM62, TRIOBP, TRIP6, TRMT61B, TRPC4AP, TSEN34, TSG101, TSPAN4, TSPO, TSPYL2, TTBK2, TTC36, TTLL7, TTPA, TTR, TVP23B, TXN2, TXNDC11, TXNDC15, TXNRD1, TYW2, U2AF1L4, UBA3, UBE2A, UBE2G2, UBE2J2, UBE2K, UBQLN4, UBR3, UBXN4, UFM1, UFSP2, UGDH, UGGT1, UGP2, UGT1A1, UGT3A1, UHRF1, UHRF2, ULK3, ULK4, UPB1, UPF3B, UQCRC1, UQCRC2, URI1, UROD, USF1, USP12, USP19, USP47, USP7, UTP18, VAMP3, VAMP8, VAPB, VARS1, VARS2, VCAM1, VCF2, VDAC3, VGLL4, VPS13C, VPS35, VPS36, VPS53, VTI1B, VTN, VWA7, WAPL, WAS, WDFY1, WDFY3, WDR20, WDR24, WDR37, WDR45, WDR5, WDR72, WRAP73, WWC2, XAF1, XBP1, XDH, XPO7, XRCC5, XRCC6, XYLB, YEATS2, YES1, YIF1B, YIPF1, YME1L1, YPEL5, YTHDF1, YWHAE, YWHAZ, ZBED1, ZBTB16, ZBTB25, ZC3H15, ZCCHC8, ZDHHC24, ZDHHC4, ZDHHC9, ZFAND2A, ZFAND3, ZFR, ZFYVE21, ZHX3, ZKSCAN1, ZMAT2, ZMPSTE24, ZNF140, ZNF146, ZNF182, ZNF207, ZNF236, ZNF263, ZNF268, ZNF302, ZNF335, ZNF343, ZNF383, ZNF385B, ZNF385D, ZNF503, ZNF511, ZNF579, ZNF599, ZNF629, ZNF639, ZNF704, ZNF750, ZNF772, ZNF79, ZNHIT2, ZRANB2, ZSWIM3, ZSWIM4, ZZZ3

Column: pone.0237618.s001.xlsx-early-Unnamed_1
Caption: complex III (UQCRFS1), and complex V (ATP5D and COX5b) of oxidative phosphorylation were upregulated (**S1 Table**)  Differently expressed genes in early phase of HEV gt1 infection.(XLSX)  Click here for additional data file
Genes (358): A1CF, AASDHPPT, ABI1, ACOT2, ACOX3, ACTR3B, ADAP1, ADH4, ADH5, ADHFE1, ADPRS, AK6, ALDOC, ANAPC4, ANKMY2, AP1G1, AP5M1, APBA1, APOA4, APPBP2, ARF6, ARL2, ARL8A, ARRDC3, ARSA, ARSK, ATP1B3, ATP2B4, ATP5MK, ATP9B, BAG5, BIN2, BIRC5, BMS1, BSPRY, BTF3L4, BTN2A2, C2CD4B, CALCRL, CAPZA2, CARD6, CARNMT1, CASZ1, CCDC120, CCN1, CD2BP2, CD93, CDC42, CDC73, CDH13, CDS2, CES4A, CFAP99, CFD, CHCHD1, CHD9, CHST13, CHST4, CHURC1, CIAO1, CKB, CLCN6, CLIC1, CMKLR1, COL1A2, COP1, CREB3L2, CROCC, CRP, CRYAB, CTNND2, CTSS, CWC25, CWF19L1, CYB5B, CYP2C18, CYP4V2, DAAM1, DDX51, DEGS1, DENND1A, DHRS11, DHX8, DHX9, DISP2, DMAC1, DNAH9, DNASE2, DNASE2B, DOK4, DPH5, DUSP11, DYNC2I2, EEF1AKMT3, EFNB1, EFR3A, EIF4E, ELOVL1, ENTPD4, EVC, EXOC1, EXOC4, FAM229B, FASTKD5, FBLN5, FBN1, FBXL14, FBXW11, FCER1G, FTO, GAB2, GAL3ST4, GCLC, GCLM, GEMIN7, GFPT1, GIMAP6, GLUL, GM2A, GMFG, GNA12, GPAM, GPNMB, H2AZ1, HAT1, HBA2, HBS1L, HEATR5B, HIF1A, HIGD1A, HK1, HMGCR, HMGCS1, HOGA1, HOXB2, HPRT1, HSD17B13, HSF4, HTATSF1, IARS1, IDI1, IFI44, IFNAR2, IGLON5, IL10RB, IMP4, INSIG2, IPO13, IPO9, IREB2, IRX3, ITCH, ITLN1, IYD, KARS1, KCTD10, KIAA0513, KLF6, KPNA6, KRTCAP3, LAPTM4A, LDLR, LGR4, LIMD1, LRRC41, LSM4, LUZP1, LY6E, LY9, LYPLA1, LYRM4, MAGT1, MANBA, MAP1B, MAPK12, MAPK8, MAPKAPK3, MAST4, MATN2, MEF2A, MERTK, METTL14, METTL22, MGST2, MICAL1, MICU1, MISP, MRPL1, MRPL49, MRPS24, MRPS28, MT1E, MT2A, MTA3, MTHFSD, MTMR6, MVD, MYCBPAP, MYH11, NAA30, NABP2, NCK2, NCKAP1, NCOA1, NDRG3, NDUFA12, NDUFA5, NECAB2, NEMP1, NEO1, NFASC, NOC4L, NOL7, NRP1, NRTN, NSF, NSFL1C, NTHL1, NUDT9, NUP155, NUP205, OASL, ORC5, PACC1, PALLD, PAQR7, PARVA, PCNX4, PCOLCE, PDCL, PDZD11, PEG3, PIP4K2A, PITRM1, PLEKHA2, PLEKHA3, PNPLA3, POMP, POU3F4, PPP2CA, PPP2R2A, PPP2R5B, PRKRIP1, PRODH, PRSS23, PSMA4, PTK2B, PUS7, RAB21, RANGAP1, RASSF3, RBAK, RBFA, RBM43, RBMX, RBPJ, RBX1, RC3H2, RCOR3, RELN, RGN, RHOD, ROCK2, RPAP3, RPL37, RPL7A, RPS17, RRM2B, RRP15, RUVBL2, SCD, SDHAF2, SEC23B, SELENOW, SENP7, SHLD2, SIGIRR, SKA2, SKIC8, SLC44A2, SMAGP, SNX12, SPINT1, SRP54, SRSF10, SSBP1, STK38L, STX5, SUB1, SUMO3, TAF1, TAF1B, TANC2, TAP2, TBC1D1, TBL1XR1, TCF12, TFCP2, TGFBR1, THRSP, TINAGL1, TM2D1, TMBIM4, TMEM203, TMEM204, TMEM231, TMEM39A, TMEM41B, TMEM50A, TMEM68, TMEM80, TMUB1, TNFAIP1, TPP2, TRAK2, TRAPPC11, TRAPPC2L, TRMT2B, TSC22D1, TSPAN14, TSPAN4, TUBA1B, TUSC3, TYW2, UACA, UBA7, UBALD2, UGP2, UNG, URAD, UROS, USP15, USP7, UTP6, UVRAG, VAMP4, VARS2, VCAM1, VKORC1, VPS26C, VPS52, WLS, WRAP73, WWC1, WWC3, YIPF4, YTHDC2, ZBP1, ZBTB18, ZDHHC4, ZKSCAN5, ZNF304, ZNF316, ZNF319, ZNF445, ZNF471, ZNF511, ZNF599

Column: pone.0237618.s005.xlsx-Sheet1-Unnamed_1
Caption: Differently expressed genes in peak phase of HEV gt3 infection.(XLSX)  Click here for additional data file
Genes (457): ACE, ACOT7, ACTA1, ACTG2, ADAP1, ADM, AGBL2, AGPAT4, ALG3, ALPK3, ALS2CL, ANXA3, AOC3, AP1S2, AP2A2, AP5B1, APBA1, AQP1, ARHGAP26, ARHGAP4, ARMC2, ATG9B, ATP13A2, ATP2A3, ATP5F1E, ATR, B3GALT4, B3GALT6, BAHCC1, BATF2, BCL2A1, BIRC3, BLOC1S4, BMAL2, BNIP1, BRINP2, CA9, CACNA1H, CALHM6, CAV1, CCDC120, CCDC28B, CCN1, CCND2, CD300LG, CD3E, CD52, CD74, CD83, CD84, CD9, CDC14A, CDC20, CDCA5, CDK2, CDK3, CDK5, CHRD, CHRNB1, CHST13, CHTF8, CIB1, CISH, CKB, CKS2, CLDN18, CLDN7, CLEC3B, CLN6, CMPK2, CNN1, CNTNAP4, COMMD8, CORO1A, CPNE8, CRYGC, CSTF2, CTSD, CXCL10, CYSRT1, CYSTM1, CYTH4, DCLRE1A, DCP2, DDX60, DDX60L, DEFB1, DES, DEXI, DGKA, DGKZ, DHX58, DNAJB1, DNAL1, DNAL4, DNHD1, DNLZ, DOCK10, DOCK11, DOHH, DPYSL3, DTX2, DUSP1, DUSP11, DUSP23, DYNC2I2, DYRK1B, EBF3, EBF4, EFCC1, EIF1B, EMB, EPSTI1, ERCC2, ESPNL, ETV7, EXTL2, EZH2, F8, FADS3, FAM53C, FANCE, FAS, FBXL14, FBXL6, FGR, FLG2, FLNC, FMNL3, FOXM1, FRAT1, FXYD5, FZD6, GALNT4, GET1, GFAP, GINS1, GINS4, GJB2, GJB4, GLI4, GLRX, GLTPD2, GMNN, GNLY, GRB7, GRM7, GSN, GUCD1, GZMB, HAMP, HBA1, HBA2, HBB, HELZ2, HEPN1, HERC5, HERC6, HMGA1, HMGCS1, HOMER1, HOOK1, HPGD, HSD11B1L, HSPA14, HUNK, ICA1L, ID1, IER2, IER5L, IFI27, IFI27L2, IFI35, IFI44, IFI6, IFIH1, IFIT1, IFIT3, IFITM1, IFT54, IL22RA1, IL7, IMP4, INAFM1, INPP5A, IRAK3, IRF7, IRF9, IRX3, ISG15, ISG20, ISOC2, ITGA3, ITGAX, JOSD2, KCND3, KCTD17, KGD4, KRT1, KRT14, KRT7, LAGE3, LAIR1, LAPTM5, LCN2, LGALS3, LGALS3BP, LGALSL, LIMD2, LIN7A, LYRM2, LYRM9, LYZ, MAFF, MAGOHB, MAP1S, MAPK11, MAPK15, MAPK1IP1L, MARS2, MARVELD2, MATN2, MBOAT7, MCM3, MCM5, MCM9, MCRIP1, MEAK7, MED17, METRN, MFAP3L, MFAP4, MGP, MICB, MIF, MISP, MORN2, MORN4, MOSPD2, MPHOSPH6, MRPL16, MRPL40, MRPS2, MT1E, MT1M, MT1X, MT2A, MTBP, MUC1, MVB12A, MX1, MYCL, MYH11, MYZAP, NAALADL2, NARF, NCKAP5L, NFATC1, NIPA1, NIPAL2, NLRC5, NOL11, NPR3, NTRK2, NUDT14, NUFIP1, OAS1, OAS2, OAS3, OASL, OSBPL3, PADI2, PAK6, PAM16, PARP10, PARP14, PDLIM3, PDP1, PELI2, PGC, PHETA1, PIGN, PKDREJ, PLA2G2A, PLA2G4C, PLAAT2, PLAAT4, PLEKHM2, PLK1, PLPPR4, PLVAP, PML, PMP22, PMS2, PNPLA2, PNPLA4, POLR3K, POSTN, PPARG, PPIA, PPP1R14C, PPP1R21, PSD4, PSMB10, PSMG4, PYCR2, RABGGTB, RACGAP1, RASAL3, RASSF6, RAVER1, RCHY1, RETN, RFX1, RGS18, RHBDL3, RHBG, RHOB, RHOD, RNASE1, RNF19B, RNF44, RPL29, RPL37, RPS28, RSAD2, RTL8B, RTL8C, RUNX1, S100A6, SACS, SAMD9L, SASH3, SCARF2, SCEL, SCN7A, SDHC, SDHD, SEBOX, SECTM1, SETBP1, SFTPA1, SFTPB, SFTPC, SHARPIN, SHROOM2, SLC16A14, SLC19A1, SLC1A5, SLC25A26, SLC25A39, SLC34A2, SLC35F4, SLC38A6, SLC38A7, SLC43A2, SLC7A5, SLC9A6, SMC4, SNRPB, SNX15, SOX18, SPATA7, SPDL1, SPEG, SPINT1, SPPL3, SRD5A3, SRI, SSC4D, STAT1, STK11IP, SYT8, TAF1C, TAL1, TAP1, TAX1BP3, TBC1D22B, TCAP, TET2, TGFB2, TGFBRAP1, TGM4, THBD, THSD1, TMEM100, TMEM125, TMEM201, TMEM204, TMEM254, TMEM256, TMEM41A, TMEM47, TMEM50A, TMEM98, TMSB4X, TMUB1, TNFRSF10B, TNFRSF12A, TNFSF4, TOMM34, TOP2A, TPM2, TPRA1, TREX1, TRIB3, TRIM37, TRIM9, TRIP10, TRIP6, TSPYL4, TTLL7, TUBA1A, TUBA1B, TXN, TYW2, UBALD2, UBD, UBE2E3, UBE2L6, UBE2QL1, UBOX5, UBQLNL, UCP2, ULK1, UNC93B1, UPP1, USP18, UTS2B, VAV1, WDR54, WDSUB1, WFDC1, WFIKKN1, WTIP, XAF1, ZBED5, ZBED8L, ZBTB24, ZBTB49, ZC3H12A, ZCRB1, ZFAND4, ZFP36, ZIK1, ZNF300, ZNF367, ZNF415, ZNF528, ZNF548, ZNF607, ZNF707, ZNF84, ZP2, ZSCAN4, ZSWIM3, ZWILCH
